Gene lists read by software from the paper's tables and supplementary files (Rummagene). Names were converted to human gene symbols, whatever the organism studied; row order is not kept.

Genes (20): AKT1 EGFR ERBB2 FYN GRB2 HCK JAK2 KDR LYN PDGFRA PDGFRB PIK3CA PIK3CB PIK3CD PIK3CG PIK3R1 PTK2 PTPN11 SRC STAT1
Column: v1.xml-TABLE_2-Name

Paper: PMC13746156
